Paper: PMC13614386
Source: Rummagene, which extracts columns of genes from supplementary tables. Genes are given as human symbols even where the study used another organism, and not in the table's order.

Column: v1.xml-1-Lipid-related_process
Genes (20): ACSL3, ACSL4, ACSL5, ACSS3, ADIPOQ, ADRB2, ADRB3, CYP2W1, DGAT1, FADS1, FADS2, FADS3, FADS6, IL6, NAMPT, PI4KA, PI4KB, PLIN2, PLIN3, PLIN4
